Paper: PMC7697095
Source: Rummagene, which extracts columns of genes from supplementary tables. Genes are given as human symbols even where the study used another organism, and not in the table's order.

Column: ijms-21-08485.nxml--GABA
Genes (9): GABRB1 GABRB2 GABRB3 GABRA1 GABRA4 GABRA2 GABRA3 GABRA6 GABRA5

Column: ijms-21-08485.nxml--GABA_1
Genes (10): GABRG2 GABRR1 GABRG3 GABRQ GABRR2 GABRG1 GABRP GABRR3 GABRD GABRE

Column: ijms-21-08485.nxml--Unnamed_4
Genes (5): SLC6A13 SLC6A12 SLC32A1 SLC6A1 SLC6A11
